Paper: PMC11492592
Gene lists read by software from the paper's tables and supplementary files (Rummagene). Names were converted to human gene symbols, whatever the organism studied; row order is not kept.

Column: mmc1.docx-1-Gene
Genes (5): GAPDH LCAT LPCAT3 PLA2G4A SELENOI
